Paper: PMC12228793
Gene lists read by software from the paper's tables and supplementary files (Rummagene). Names were converted to human gene symbols, whatever the organism studied; row order is not kept.

Column: 41467_2025_61403_MOESM6_ESM.xlsx-Figure_4-I
Genes (8): CXCL1 CXCL8 CXCL2 DCN EGFR APOD IGFBP6 CCL2

Column: 41467_2025_61403_MOESM6_ESM.xlsx-Figure_7-D
Genes (11): GDF15 JUNB TIMP2 TGFB3 TNFRSF1A TNFRSF10D CSF3 PLAUR PDGFB CXCL1 IL1R1

Column: 41467_2025_61403_MOESM6_ESM.xlsx-S4-E
Genes (6): CCL5 CCL4 CDKN2A CCR5 CCL3 FUT1
